Paper: PMC12892442
Gene lists read by software from the paper's tables and supplementary files (Rummagene). Names were converted to human gene symbols, whatever the organism studied; row order is not kept.

Column: 13287_2026_4902_MOESM1_ESM.docx-0-Gene
Genes (30): ACTC1 ACTN2 ATP2A1 ATP2A2 ATP2A3 CACNA2D4 CACNG4 CASQ1 CASQ2 CFB CSRP3 GAPDH IPO8 MMP9 MYBPC3 MYH6 MYL2 MYL3 MYOM1 NEXN NPPA NPPB PLN POU5F1 RYR2 SCN5A TNNC1 TNNI1 TNNT2 TP53
